Source: Rummagene, which extracts columns of genes from supplementary tables. Genes are given as human symbols even where the study used another organism, and not in the table's order.

Genes (11): C2, C12orf57, C6, PLAC8, BBS9, C9, C4A, C7, C5, SUPT20H, C3
Column: jp4041106_si_001.pdf-1-Unnamed_0; jp4041106_si_001.pdf-2-C_NMR
Caption: jp4041106_si_001.pdf

Genes (14): C9, C6, CDK5RAP1, POLR3F, BBS9, C7, C12orf57, POLR3G, C2, POLR3H, C4A, CNOT11, CDK5RAP2, CKLF
Column: jp4041106_si_001.pdf-2-PXRD
Caption: jp4041106_si_001.pdf

Paper: PMC3876745
